Paper: PMC8546983 (part 2 of 4)
Gene lists read by software from the paper's tables and supplementary files (Rummagene). Names were converted to human gene symbols, whatever the organism studied; row order is not kept.

Column: msystems.00820-20-sd001.xls-CD14_CH-Genes
Genes (2331): ORMDL3, CEP68, CLPTM1, KIFC3, CD4, IFIT1, DNAJC8, UQCRC1, NCLN, RFX7, CMIP, HLA-DRA, BRD9, APC, RANBP3, LRRC8D, MAPK1IP1L, PHC3, ARAP3, PLCD1, CTBP1, CEP250, PACSIN2, CDKN1A, PDK4, BAZ1B, GYS1, PRDM1, RIPK1, MAP3K11, EIF2AK4, VSIR, DCAF10, IER5, ATG4D, HK3, LRP3, IKBKE, NEMP1, PSMC3, CEP162, SLC4A8, MRPL20, UBR5, MBD4, CENPF, CASS4, EIF4A1, SOCS7, MFHAS1, HBEGF, MMADHC, RAB35, ARPC3, OSTF1, SHFL, EPSTI1, RBM22, DERL3, USP4, KHDC4, C18orf32, ZNF281, PSMB4, HPCAL1, TTYH1, RAP1B, CYFIP2, PIK3CG, PLD3, RING1, SURF4, PGK2, C16orf54, RABL6, CD180, APBB1IP, EMC7, DCAF1, FTH1, VAC14, F2R, ACTN4, ATP5MC3, PTPRCAP, TAPBP, OAS1, ORC2, SCARA5, HNRNPA2B1, KBTBD8, FRYL, CD79B, MGAT2, GHITM, BCAR3, PPP3CC, URB1, STXBP3, SCN8A, BAZ2A, ADAP1, CAVIN3, LRPAP1, ACOD1, ZBTB48, SMURF1, HLA-DOB, UAP1L1, AK2, SERF2, ZNF644, TMEM50A, CTSH, SRSF7, CD68, LRRC25, C1QC, EPS15, RNF112, FHOD1, BTLA, SMG5, MS4A1, PLAGL2, SNRPB, RNF6, S1PR4, ZNF207, LONP2, LCP2, IGFLR1, TREM2, DOK1, IRF1, RFWD3, SCML4, TUBGCP5, HDAC7, BRIP1, SH3RF1, NDUFA13, TDRD7, MAT2A, NDRG1, RUBCNL, NDUFA5, STX11, TRIB2, ANKLE1, PARP14, PRMT9, SP1, SLC36A4, CAPNS1, LRRC8C, PIK3IP1, TBX21, IFI6, SDHD, GNAI2, CLK1, WDR6, VEZF1, WARS1, TLE1, TEF, XPNPEP1, EIF3L, ZNF654, INHBB, SPTBN1, DYNC1I2, RPS9, NUBP1, TMEM268, HPS6, FAR1, ZDHHC14, PDIA4, PRRC2B, PPP1R3B, SCYL1, ADGRE5, MANF, MTCH2, MRPL17, RAB5C, GPX4, HCK, PPP2CA, FYN, ECE1, CUEDC2, KMT2E, SCAF8, EMSY, ATRAID, SIRT1, CCDC18, FBXO30, LAPTM5, BBS10, IER2, TOPBP1, FOXS1, ADARB1, ARAP2, COTL1, GNA11, PDXK, ORC4, ZC3H7A, TYROBP, MYLIP, DNPEP, PGS1, NCOA5, NEB, POLB, FLOT2, TMEM160, AKT1, ARHGAP17, MAN2B1, ARF1, NPTN, MASP2, SLC38A10, RBM5, RSU1, NECAP2, OGA, TSC22D4, MCRS1, SGMS1, COPE, USP25, CD81, TPP2, SNX3, WRN, CHI3L1, AFF3, GNB4, GAB2, SH2B2, CXCR5, NEBL, ERAP1, UBR4, TARS2, NIBAN2, MGA, CFD, TNFRSF21, SMUG1, CD86, SETD5, ANKRD17, ESYT1, NME2, PRMT2IP, BAG6, USH1C, CLEC4D, SH3BGRL3, C3orf38, CBX4, AKAP9, C21orf91, UQCC2, DAZAP1, ZDHHC20, SH2D3C, LMNA, KLF10, FUCA1, NFATC3, NMI, COPG1, FNBP4, SDF4, ERCC6, RALBP1, SLCO4C1, ARID5A, SFPQ, PRKD2, INTS13, MAN1C1, ATP1A1, CD14, RNF181, FCHO1, RCC1L, DMXL1, GPAT4, EGR3, LSM11, SEMA4F, S100A8, OLR1, RIGI, SUSD6, SETD1B, HSPA5, KRI1, EDEM2, ICAM3, PDS5B, EGR2, ITGB7, ERGIC3, CELSR2, GPBAR1, SNRPA1, RNPEPL1, SENP6, C11orf58, MBLAC2, TECR, TAGAP, LY6E, NR4A1, C2orf42, XAF1, NCOR2, ACHE, RABEP2, AKAP8, FARP1, NEDD8, ZFYVE26, SBNO2, PLSCR1, GM2A, TRIM5, TLE5, CLEC16A, VNN2, RACK1, SNAPC1, SH3BP5, ITGA4, BCAR1, BRMS1, RBM12B, SREBF2, RAB23, LTB, PTCH1, TUBA1A, CAMTA2, SUMO3, KLF5, BRWD1, MT-CO3, CKB, BRCA2, MDN1, ADAR, HSPA8, PRKACB, PIK3R5, ZNF445, CYC1, CLSTN1, SERPINB1, TKT, S100A11, NDUFS2, SLC6A6, FADS3, SEMA7A, XRN2, YTHDF1, TMEM147, RUNX3, EPN1, ZC3H12D, RSF1, FMNL2, SLF1, MTR, ZFAND3, NDUFA10, PPP1R3D, CYBA, SIRT2, PLCG1, BCL2L15, IFI30, NOP56, CD9, PAPSS2, S1PR1, TNFRSF25, DENND11, ITGB2, PSMC2, INPPL1, CNEP1R1, SUPT5H, GGH, AP2S1, UBE2G2, PSMF1, C5AR1, SESN2, ATF6B, TM2D1, ZFHX2, CTCF, NIPBL, UBALD2, CWC15, HNMT, HACD2, NCAPH, ST6GALNAC4, CCNL2, ACTR5, NUDCD3, SCAMP5, TBC1D9B, CCNT2, RAB11FIP1, CDKN2AIP, NEK9, SLC9B2, CXCL10, CCPG1, ELL2, ICAM1, EFHD2, RBAK, ARSB, TNFAIP3, TRNT1, PRPF40B, CD36, TOMM22, ARHGEF1, SNAI1, ZNF395, ARL8A, LATS1, DPP7, KPNA4, AMPD3, ELOVL5, G2E3, H2AZ1, HNRNPUL1, LUC7L3, M6PR, TLR2, MYSM1, NCAPG, IDO1, LAT, SLF2, RAE1, DNAJC3, LBR, TMEM184B, ANKRD52, DDX42, TAF4B, BMPR2, IFNGR1, DUSP5, PPP1R15B, PRAM1, CHD4, APLP2, KAT7, PLEKHO1, RC3H1, KLF2, MOCOS, H1-2, SMC4, ATP5F1B, ETFB, PDIA6, MAT2B, CSK, R3HDM4, CD3G, TRAF5, PTAFR, BTG2, ITGAV, APRT, EPB41L3, CDC37, DHRS9, ASCC2, LRP1, INTS9, AGO4, TAF5, TMEM59, RFC3, SLC38A1, GPR108, NPHS1, PNPT1, RASGRP1, PSTPIP1, H2AJ, PLIN2, CCDC124, TAF10, KMT2D, ABHD17A, LIMD1, STARD7, VDAC1, MLLT6, FDXR, ALYREF, KIAA0753, DBNL, PAK1, HDAC5, UBXN1, ANXA11, HVCN1, ACADVL, ITPRID2, ING5, HMOX1, SERTAD3, ACVRL1, AIF1, LINS1, PATL1, SMC2, EIF2AK1, EXT1, MRPS25, LITAF, FEM1B, UTRN, HLA-DOA, PSMC5, IL2RA, FKBP11, N4BP2L1, ZNF318, NOTCH3, HM13, EIF3D, CMPK2, KLF13, MRPL41, RPL11, ZNF628, NHLRC3, IRAK4, TSC22D1, HSBP1, GMFG, MX2, GAN, MT-CO1, ELL3, SDHAF2, BLVRB, RHOG, EIF6, PDLIM7, MAP3K8, CERS2, GOLM1, PLCB3, CTSC, SPTAN1, TNPO3, TSPAN14, LAP3, HLX, ZMAT2, MANBAL, LNPEP, ABHD3, ENG, ALDH1A3, PTBP1, UBXN6, ZNF592, SLC16A5, IL6R, ZNF202, HEATR1, OPLAH, ANO9, PLEC, RAB20, FBXL5, NDUFB9, TMED7, SMCHD1, RIDA, MYBPC2, METTL14, RNF44, ZNF296, SPI1, INTS7, SATB1, PSMB8, MFGE8, CNOT4, CPT1A, TRPV2, TBC1D15, RNPC3, DYNC1LI1, FAM76B, AMBRA1, KIAA0930, DYRK1B, MACF1, LMNB1, RAB31, FANCM, ENO3, PCBP1, NDUFS4, DUSP4, CEP72, EHBP1L1, JUN, RPS3, TNFSF10, WDR91, ESM1, DENND5A, TPM2, CLEC4A, GGA1, TARBP1, XPO1, GPX1, FYB1, MTDH, ELMO2, TLN1, EIPR1, SH3TC1, PTPN1, FGL2, ZNF317, OSM, GABARAP, MGST1, CORO1A, PSMB7, SSR2, KHNYN, TRAM1, SEC23IP, MBOAT7, KLF6, ENPP5, MXD1, SEC24A, SLC20A1, KIAA0232, MCFD2, SND1, DMAC2, CIC, SPAG7, TLR6, EPB41L1, SLC9A9, NUGGC, SPOCK2, LY86, TOMM70, ARHGDIA, EIF4E, AKIRIN2, HLA-DMA, CMAS, TEP1, CARMIL2, VIM, MAPK12, BTN2A2, ZFC3H1, ILK, EMC10, C2CD5, SYNJ1, PCBD2, MYD88, PARP12, PPIC, GRK2, SESN1, MYL6B, LRCH4, HLTF, ALPL, CYP4V2, PLEKHD1, DENND2D, ARHGEF2, ADNP, ALKBH1, PIK3CD, SLC49A3, TTLL12, DCAF12, PRKAB1, NAPA, SF3B2, HNRNPK, ANXA1, ATG16L2, BLNK, ITPR2, CLIP4, VSIG10, MGAT4A, RNF2, MINDY1, CEBPD, OTUD4, PCNX4, SARAF, DOCK9, FIS1, METRNL, IL4R, RPLP0, RAB1B, FCRLA, LRIG2, FOS, ADGRE3, MTSS1, CSF2RB, TRIP11, CUX1, TWSG1, XKR8, RPS5, TUBB4A, RIN2, ETS2, ITPR3, RPS16, ARL4A, COXFA4L3, CARHSP1, JMJD1C, EHD3, TRIM32, MED25, ZNFX1, RB1, EGLN2, SLC12A7, ME2, MCM7, RIOK3, SUB1, MAPKAPK3, ARHGAP24, IGF2R, TM9SF2, COBLL1, PFKFB3, ABCC10, IMP4, CDKN1B, CNOT12, PSMA5, MTBP, RGS10, PPP4R3B, CALM2, KIF13A, MCL1, RPS6KB2, ALDH1A1, ZNF282, RBCK1, SYNGAP1, ADAM19, NAAA, ZMYM4, RNF19B, DPYS, ATF3, MEF2C, TREML2, HDAC9, SLC15A3, ECPAS, IER3, PRAG1, SFMBT2, SPPL2A, PTPRO, ANGEL2, CLIP2, SMAD5, PARP1, RPL32, SMAD3, BPTF, UBR2, NAA15, TRADD, WDR90, TNRC6B, RCC2, PXN, GADD45G, DDX39B, TBC1D14, CREB3, HK2, SELENOK, ZNF217, SUMF1, CHD2, IMPG2, GALNT6, SLC13A5, RNF149, DAZAP2, PDIA5, MYCBP2, CTSK, KCNQ1, CCM2L, CHST11, PAPSS1, CIB1, USF2, FMNL1, VIRMA, RNF139, TTC28, HERC6, SERPINE1, DAGLA, APH1A, TMEM50B, DENND10, UBTD1, TTYH3, PPT2, USP47, MAPK6, AGFG2, SLC26A6, SNX1, DCT, EIF4EBP1, SLC1A4, ADCY3, PYCARD, CLTB, CD274, C5orf15, ASH1L, BLOC1S4, PLAGL1, GCC2, IL10, TNKS2, KLHL24, AARS1, SPOP, REV3L, TASOR2, TNFAIP6, MSRB1, TMSB4X, SYK, CXXC5, UBN2, PLEK, RPAP1, ATP6V1G1, FBF1, DYSF, IRF2, ASGR1, P4HB, SRSF9, CD164, FCER2, QSOX1, NFATC1, SERPINB8, SPIDR, CAB39, PALM, ITSN1, FAM117B, TMEM245, CYFIP1, CTSS, IQGAP1, CNOT6L, AFTPH, PDCD4, CEBPB, DARS1, ZMIZ2, SNX25, BHLHE40, WDFY3, SPRYD3, FICD, IFI35, CD3D, TIPE2, SSBP4, LRG1, SBK1, SESTD1, GBA1, SCP2, TSPAN17, LYN, CHSY1, SDHC, SLC35B1, RASSF3, RETREG2, RABEP1, CNR2, RCBTB2, OAZ1, CANX, PSMA7, SLU7, ARRB1, UBA52, SLC39A13, NFXL1, RIF1, RBM42, KLHL11, KANSL3, DPP3, DPP8, MYBPH, KLF3, SKAP2, BRI3, SWSAP1, PINK1, OLFM1, PDAP1, CD82, SNRNP48, CD2BP2, UPP1, PTGS2, TMEM67, LDLRAP1, MSH6, ZNF24, RASGRP3, TCF20, TMEM140, ASPSCR1, RGS14, ENSA, NQO2, TMEM131L, ETS1, MANEAL, RHPN2, SASH1, CBLB, AREG, GFUS, ZNF646, AGRN, ZNF608, WDR19, CTSB, DUSP6, RGL2, PRKAR1A, IL2RB, QSER1, NCBP3, IRF2BP2, SDE2, NCSTN, BASP1, SEC61G, CLEC12A, DAGLB, ITGAE, MAP3K4, MAFB, SF3B6, PTPRC, KMT5C, MMP25, HDAC2, TOLLIP, EVL, MYO5A, ATP13A3, NHLRC2, SLC2A6, SLC12A2, DMWD, PLCB2, TRAFD1, TNFRSF13C, DHX15, DUSP2, GSN, ABR, TGFBR3, NOTCH1, MACROH2A1, PGLYRP4, CORO1B, CYTIP, ANKRD13D, LRRC47, GTF2A1, CRYL1, RHOB, IRF7, RNF145, SF3A3, EIF2AK2, NFE2, VDAC2, MCMBP, SLC39A10, GAA, CDV3, DHRS7, GOLGA4, SLC35E3, CYP2U1, TNPO2, BLK, SLCO4A1, LAMTOR1, GPCPD1, KLHDC4, CD72, CARD9, TBC1D8, SCAMP2, RSAD2, KDM5A, EML2, PLVAP, TPGS1, NDUFS7, BBS7, RMND5A, IL17RA, HIPK1, PFKFB4, OSTM1, MAD2L2, ATF7IP, GMIP, TAP1, INO80D, TIPARP, RAC1, TUBA1B, RAB2A, PPP1CA, IDH2, KPNB1, RPL18, MT-ND4, CMTR1, ALDH4A1, CDK12, LGALS3BP, WDR62, CLIC1, FGR, TLR10, ARHGAP9, PLEKHM2, MAST3, YWHAG, ATM, TMBIM1, KIAA0040, SLC11A1, NDUFAB1, OSBPL11, DHX34, EMP1, LCP1, UPF1, PSAP, WSB1, SIPA1, KDM6B, MEPCE, MOCS1, ATAD2B, FAM114A1, ANKRD44, TFB2M, CCP110, SUMO2, COX18, PPP2R1B, ZBTB9, DUSP16, PDCD7, PPP4R3A, RHBDF2, TNFRSF1A, PLGRKT, RPS11, B4GALT1, SNX10, JADE2, NIBAN1, COLGALT1, ST14, LASP1, DNMT3A, RAB3D, SYTL2, MYO1F, PTPN6, KYNU, ACTB, BDP1, TUBB2B, GAS2L1, GNS, CNTRL, ITGA5, CD84, THBS1, UBE2Q1, ALG2, PLEKHB2, JUNB, TRAF3IP2, BCL3, ADAMDEC1, MSL2, EIF4H, GPR137, MUL1, MAPK3, ZNF827, FLII, WDR43, CMTR2, RECQL, CERS4, PIEZO1, C1QB, KMT5B, ANXA3, ZSCAN25, SYF2, PRKCQ, NFIL3, ARHGAP21, RARA, PLXND1, WDR36, U2AF1, GPATCH2, HK1, LRRK2, TCN2, MAEA, IL10RA, PTX3, EIF3K, PAX5, GATA3, FES, FCN1, ADPGK, GOLM2, ARPC5, NDUFS1, RAF1, CEP295, DCHS1, LAPTM4A, ZYX, RBM39, LYSMD2, MBD2, HDAC1, WASHC1, FOSB, CCT8, GGA2, NAMPT, EPB41L2, MPV17L2, NACC2, WDR33, CENPC, HERC5, ELK3, MTCH1, SLCO3A1, COMMD4, LYST, IKZF3, SCYL3, MT-ND2, RRM1, RPL27, ARHGAP35, FAM3C, SUSD3, CSF3R, ZCCHC2, LTA4H, CLEC6A, RAP1GAP, TCF3, DDOST, TPRG1L, AGPAT2, NDFIP1, MAU2, NELFE, PPRC1, TP53BP1, PTPN4, CLK2, AMOTL1, RELA, BLTP2, RASGEF1B, ADAM15, UBL3, RGCC, CHFR, ATP5IF1, RHOH, ZNF106, RAPGEF3, TMEM150B, RPS15A, JOSD1, CDC42BPB, SMARCC2, TRIB1, RSBN1, CARD11, CEP290, TLR9, FCER1G, CD44, IFIT3, SDF2, DCBLD2, CMTM6, PGD, NADK, ARID3A, STAT4, AURKAIP1, ENY2, OGFR, STAT2, CTSA, NDUFB7, IMPDH2, ALMS1, S100A10, RBKS, TBC1D10B, DHX58, RICTOR, ELF2, MYC, COPA, SP4, MVP, SMG1, ASRGL1, ACRBP, MRC1, NUFIP2, KDM3B, TXNDC11, NFAM1, PTPRJ, PATZ1, ARSA, POGLUT3, TARDBP, ARID4B, UBA7, LRRC36, CNDP2, ZNF518B, LDHA, VPS13D, AZI2, CD3E, ZNF189, GPI, MT2A, SMU1, ARL5B, NOD1, SLC25A20, DDX39A, DYNLRB1, ZC3H13, ETNK1, GLS, GNB2, SZT2, DENND5B, BCL11A, STAT1, CELF1, IL17RC, NT5DC2, IMPA2, SYVN1, ZNF831, ERP29, KANSL2, CD300H, WBP2, SSBP3, RIPOR2, COX5B, TRAPPC12, CAPN2, FHIP1B, GRB2, LAMTOR2, CSNK1G2, EHD4, DDX51, ST6GALNAC2, BAHCC1, NIBAN3, PAG1, TLNRD1, SSH2, PREX1, TMEFF1, NAPSA, RPLP2, ZBTB26, GRAMD1A, SH3GLB1, ZBTB32, ERBIN, FOXO1, NRIP1, DOP1B, CLEC5A, TSPO, PIK3C2B, PLBD1, ARRB2, R3HCC1L, SHANK3, SERPINE2, CRBN, CEP350, ALOX5AP, ZEB1, KDM2A, DOCK10, LTF, BACH2, ZBTB1, BHLHE41, PTP4A2, F5, PNPLA2, DYNC2H1, LIG4, SRI, SDS, FTSJ3, MIDN, ABCF3, RAMP2, SAMD9, CSRP1, UBTF, RPS18, ERO1A, DDRGK1, PPT1, RASSF4, YIF1B, F13A1, HEATR5B, RALGPS2, NDEL1, SRSF5, ANK2, PSME1, NID2, ARRDC2, RILPL2, SLC15A4, RORA, GBP5, DHX16, VAV2, ADGRG3, FADS1, OTUD1, TP73, ADA2, GTF3C4, OS9, LIG1, TNPO1, ADAMTS18, RABGAP1L, TXN, SHKBP1, DICER1, HYPK, EMP3, BIRC6, LIMK1, RGS1, CCNL1, NUMA1, TPD52, ZNF331, SSR3, LTBR, POU2AF1, ACAP1, RPSA, ATP5PB, MPC1, CCDC88C, HCLS1, CEP70, CST3, SPATS2L, S100A2, LTO1, SUN1, NR4A2, RPL26, PLAC8, MTMR9, RABGAP1, RPL28, SLC1A5, RPS27A, RHEB, LMO4, AP2M1, FRMD4A, AHNAK, PSMA3, NDUFB2, SLC4A11, NCF4, CCDC85A, EP400, PARP10, RNF103, NCF2, NDUFB4, DRAM1, ZBTB21, ANXA5, SLC16A3, SC5D, ITPRIP, CLASP1, RFC1, AP5B1, LACTB, ITGA6, PGAM2, PRDM2, ITM2B, GABPA, MBD5, LIPA, ANTXR2, FN1, RASD1, EMILIN2, CCR7, GPX7, ATP6V0C, EGR1, ARHGDIB, TMBIM6, ARAP1, SLC26A2, SLC25A29, PHF19, PEAK1, DPYD, ASL, CSPP1, MS4A8, KMT2C, B3GNT3, YRDC, PLAUR, KLF4, POLR2E, RNPEP, SGK1, RRAS, TMEM41B, PPP1R13B, NPL, CCDC50, MT-CYB, ITGAD, ADIPOR1, KIAA0513, SORL1, VLDLR, GLTP, SESN3, PPCS, CD52, TPCN2, RALB, MYEF2, SV2A, MRPS28, C5AR2, ADAM17, TWNK, RPS19, PPA1, UNC13D, TPM3, MALT1, SERPINA1, PLK3, ZFP36L1, BPI, TMEM120A, USPL1, DBNDD2, GSR, IL7R, TRANK1, PFKP, SMC6, MKNK2, MAP2K3, GPR183, GRN, KMT2B, HNRNPH1, SENP5, EPG5, SAMHD1, SETD4, IL1B, CHD3, EDC4, KCTD12, PPP1R16B, FSCN1, NFE2L2, MAFG, TNFRSF1B, DNM2, ARMC10, UHRF1, SAMSN1, MITF, SH3RF2, CTSZ, DDX6, PRKACA, VASP, ABLIM1, PAN3, HEBP1, VCAN, TONSL, CCDC12, CSNK2B, PTCD3, NPC2, NEDD9, ZNF471, HERPUD1, POLM, ITM2C, MRPL4, KCNT1, ZNF470, NR4A3, NCF1, BRD2, ATAT1, FBH1, COPB2, DOCK1, CMTM7, VAMP5, LSR, ATP6V0D1, MT-ND5, MCM5, SLC25A28, SQSTM1, HAVCR2, THAP4, AOAH, PDE4DIP, ZDHHC5, BACH1, RAB8A, SCAF1, DRAP1, GTF3C3, SNX9, AQP9, RTF2, JADE1, INPP5F, RAPGEF2, IFNAR1, CARD6, NR2C2, AUP1, ATG2A, NOM1, SLC40A1, SRGN, ZBTB40, TCTN1, GAS7, ECI2, USP34, TAX1BP3, MAFF, SLC30A1, ADAMTSL4, RPS27L, NFKBIA, CUBN, IRF8, C1QA, ARPC1B, ABI3, RANBP9, HIVEP2, ZBTB11, LBH, PTGER2, BRPF3, GET4, POC5, FLVCR2, UHRF2, CD83, FNDC3A, PML, PLB1, UBE2J1, IFI44, CLK4, IL1RN, DGKA, KLF11, YWHAH, ARMH3, ETHE1, PSMA6, TRIM38, IDH3B, MCC, NAA16, PYGL, ITPK1, ZDHHC3, PSTPIP2, PLCL2, DBI, GLIPR1, MDH2, ARHGAP27, BORA, COX7A1, IFIT2, DUSP10, ATP6V1B2, PPP4C, TOGARAM1, GLUL, MYO1G, MT-ND1, FGD2, ATP6V1H, HARS2, GOLGA7, ACTN1, PLBD2, TBXAS1, ACSS1, ADISSP, EDRF1, RGS16, TGIF1, IQGAP2, KLRK1, ATP5F1D, ZNF227, B4GALT4, WDR48, PRRC2C, CYTH1, RPS10, EDEM1, TCF7, BCL2A1, CNPPD1, RRAS2, LAMB2, SOAT1, PSMC1, PLEKHG3, SEC24D, MYO9A, FIBP, ANAPC2, MGST3, CEP104, CAPG, RPS8, NBEA, TNFSF13B, SPCS3, MGAT5, WLS, PARVG, SMAD7, EEF1B2, TMED10, MGAT1, MAPKAPK2, SNF8, FCGRT, SPIRE2, ARL4C, GLCCI1, TNRC18, PRCP, C3, TOB1, CDKN2D, JAG1, RHOQ, PAPOLG, TMEM71, RPL8, BIRC3, COX6B1, SH3BP2, LENG9, CEP170, PTPRE, DIS3L, LGALS1, HERC2, LCK, NLRC5, PHF23, ZBTB4, SEZ6L2, TNRC6A, DDIT4, NUCB1, MOV10, H1-3, CSRNP1, HSPB1, POLE, BMS1, FBXL3, FOSL2, CHCHD3, SLC2A3, UNC93B1, STAC2, CLEC3B, IRF3, ATAD2, ID3, DPH2, CENPB, WDR1, TMCC3, PHIP, PRR5, RNF114, ST8SIA4, AIG1, SBNO1, UCP2, FBXO31, PLOD1, MYH9, PNISR, MT-ATP6, PPL, UPF2, RNASE4, FAM91A1, RPRD2, LIG3, ATF4, CLIC4, CDK5RAP2, PAIP2, STRN4, ASAH1, OXA1L, IK, TGFBI, KLHL3, TRAPPC5, TOPORS, ZFAND5, VAMP8, SUCLG2, ADGRG5, ARF6, NRG1, CIITA, IL1RAP, MLF1, RBM8A, RPL17-C18orf32, NBEAL2, RASSF1, SIT1, PKM, PSMD8, NBEAL1, NUDT22, ERP44, SMARCA4, INHBA, GLB1, TRIM13, ITPKB, GTPBP1, PLIN3, HECTD1, SLC5A10, VPS13A, EIF4G1, TOR1AIP1, STK17A, CA2, PRPF39, SCPEP1, KATNB1, ACTG1, HIF1A, CCDC102A, SIPA1L3, ABCC1, SCARB1, PTPN12, MAP2K1, CNP, PDE4B, CHMP5, SLC46A3, NUP214, MEGF9, EEF2K, IFI44L, MT-ND3, SUPT16H, NCOA6, COPB1, RSRC2, CDC27, KCTD21, ADAM8, NAV1, AFDN, GPD2, EIF3G, VEGFA, SEC61A1, DPY19L3, EEIG1, CX3CR1, RIN3, DYNLT1, SIGLEC1, SPEG, JCHAIN, DIS3, MYL12A, DCTN6, ITPRIPL2, BLTP1, MKNK1, MT-ND4L, HSP90AA1, TWF1, XPO5, GANAB, TXNIP, KANK2, FLOT1, GYG1, MAST4, C2CD3, CDK3, SHISA8, POLD2, CDC7, TRIM9, HSP90B1, RNF130, IL12RB1, ATP6V1A, PIK3CA, SYT8, FURIN, C19orf38, RAB7A, AKAP11, CSF1, DHX57, ADD3, PGLYRP1, INSIG1, TENT4B, TP53INP2, RHOA, RAP2B, ARHGAP30, ETF1, JAML, PNN, ARRDC1, CNBP, TBL1XR1, SPTLC2, ITSN2, TTC3, CTDSP2, STK4, PCF11, FAM241B, HS3ST1, TSC1, PECAM1, PRP4K, CALR, HMOX2, SLC35B2, APAF1, SAE1, EIF3H, ACO2, NDUFV1, IFNGR2, CRISPLD2, TSR1, VPS13C, CHD9, ARHGAP45, EHD1, NR1H3, HNRNPR, S100A4, NDUFS6, LGALS3, CXCR4, LRP10, ITGA9, LEF1, NAPRT, CREM, EPHX2, TNIP1, TLR4, IFIT5, TRAPPC1, CHMP4B, TWF2, LIMK2, ITFG1, GNPTAB, PPP1R10, AP1B1, ARPC5L, HYAL2, IL21R, LRBA, PBXIP1, RPN2, CD19, FARP2, RAB10, AGPAT3, ZC3H12A, COP1, SLC7A7, DDX31, ZFP36L2, TMEM131, CHPF2, CTSF, THBD, CTNNA1, WIPI1, GET3, ANXA6, GPR35, ZNF503, RC3H2, KLHL8, CDAN1, RSPRY1, TRRAP, WDR59, MMS22L, EZR, TNKS, QKI, BUD31, DYNC1H1, KAT6A, IPO5, EZH1, HERC1, THAP5, SLC25A3, OTULIN, CSF1R, PPIB, BIN1, LIMD2, ROCK2, MAP4K4, ATP6V0B, SLC25A33, USP54, TGFB1, ADD1, RAB32, ZAP70, MCOLN2, DENND3, PRDM8, IL10RB, MARK4, PSME2, CD2, HES4, PPP6R1, SLC43A3, TM6SF1, SUGP2, RNASEK, TNIK, RRN3, ARG2, TNRC6C, PSMB9, TIMM17A, MCM3, SLC12A9, LDLR, RRP12, ATP8B2, PHB2, ZNF507, LRP8, ARHGAP25, ADIPOR2, CNPY3, ABCA7, ATP5F1C, ADCY7, ATOSA, TCOF1, TTC7A, PRKCD, WASHC4, CD79A, RBBP8, MX1, HGH1, BFSP2, MSI2, CLEC4E, CXCL8, NDUFA6, HCN2, SELL, OGDH, UBE2L6, PTK2B, DNAJC7, ISG20, HAGH, GRB10, WAC, SLC44A2, MAP7D1, PDHX, HAPSTR1, TARS1, NHERF1, NDUFA9, PLAU, ACSL5, NELFA, PARP9, P2RX4, WDSUB1, PXMP4, GABARAPL2, SLC19A1, TREX1, SSH1, NAALADL1, DENND4B, EEF1A1, FBXO42, PRKDC, AFG1L, BCL6, SDCBP, NOL9, PSMB2, RBM14, AMN1, OSBPL2, PDIA3, ESCO1, PSD4, TSPAN31, NDUFB3, HSPA13, DCAF11, MOV10L1, BTG1, GADD45A, RAP1A, CHMP2A, PSMB1, NAGA, PEPD, ANXA4, PPP1R9B, PPP5C, BANK1, SLC38A2, ARL8B, CD22, ABCA5, ADAMTS10, CYRIA, REL, ELFN2, CD6, MRPS18A, RRBP1, ITPR1, GSDMD, AAMP, NUP153, SGPP1, INO80, NDUFB10, IFITM3, IGSF8, KLHL2, ADA, TIMP2, PHLDA1, HAUS5, UGP2, PIM1, HEATR6, TMEM234, NCK2, UBAC1, IER5L, CHD7, FERMT3, RSRP1, CALU, PITPNM2, BZW1, S100A12, MARCKS, SNX2, SUPT4H1, PDE7A, UBE3A, SF3B1, UBAP2, BCL11B, CMBL, UQCRFS1, ITGAL, ANKH, ZNF226, MT-ATP8, PIM3, CD53, ROR2, WWTR1, APP, MED28, FAM32A, CD163, DUSP1, HNRNPM, SEMA4D, SELENOF, SLC5A2, ORMDL2, RASGRP2, ARL5C, VPS29, CCNI, EFCAB14, LRRC1, PSMB10, HDLBP, EXOC8, AXL, SELENOT, XPO6, EIF1, KLHL9, DHRS3, ZNF333, EVI2B, RBM26, PGAM1, MARF1, SHISA5, CCNB2, NKIRAS1, PTK2, CAPN1, GALK1, CDH23, PACSIN1, RBMS1, GSTM3, TNFSF9, CCDC137, PLEKHA2, NOP53, NFAT5, SLC7A5, CHPF, STK40, NUP160, MYO9B, TOB2, ETV3, NLRC3, TUT4, KLHL21, SEMA3C, XRN1, UTP20, MPEG1, CD27, HERC4, DDI2, THEMIS2, CASP8AP2, HYCC1, EML4, RNF144A, SLC35E4, TRAP1, DDX5, PABPC1, TUBB2A, MAN1A1, FNIP2, ADAMTS2, NIFK, IFIH1, WDR26, HIPK3

Column: msystems.00820-20-sd001.xls-CD4_OA-Genes
Genes (1457): FBXO33, H1-10, ATXN7L3, ABHD2, HNRNPH1, DGAT2, TMC6, TBX21, CCDC186, PDCD4, BTAF1, SUPT6H, ZMAT3, TAP1, MARK2, CORO1B, RBM15, ZFYVE26, NIPAL3, RFC1, NFAT5, EIF2AK2, SUB1, GHR, PHIP, CNOT6L, EIF3B, CSF2RB, SBNO1, LRIF1, FBXO30, TAGAP, PRP4K, SLC9A9, CD5, CEMIP2, DGKZ, IL7R, CALU, ZGPAT, THAP5, MT-ATP8, KPNB1, PIM1, CAPRIN1, SUGT1, CFAP276, DHX15, MOV10, RASGRP1, MIB1, CHD9, ZFP36, RUNX3, MOB1A, MYD88, RPF1, POFUT2, DBT, GNAS, DPH2, ATP5MC3, TLR9, CD44, IL13RA1, MIER2, KIAA2013, NCF1, KIF21B, CRK, ARPC2, PTP4A1, ARPC1B, FGL2, TMCO1, TRMT2A, SDHB, IRF2BPL, RPRD1B, MAP3K7, JMJD1C, EIF1, KANSL1, PGK1, RNF144B, ATF4, EIF2AK4, SLC37A4, JUN, RARS1, RAB18, EMC9, RBCK1, SULF2, NONO, ST13, RBM47, HERC1, PHGDH, PI4KA, IL21R, HAUS2, EEF1G, SYK, MBNL2, EIF4B, MX2, ROCK2, BHLHE40, EIF3F, ZFYVE9, SPEN, CNP, CANX, ZNRF1, ATP7A, VPS13C, PNPLA7, POGLUT1, ZNF106, RREB1, TSC22D4, PHC3, TMEM69, NABP1, ARL5C, DBR1, RBM10, SEC61A1, NDUFS5, SNRPA1, CPT1A, TRAF7, LPCAT4, RIGI, SLF2, SGSM3, FBXL19, CDC25B, RFX5, UNK, LTN1, RNF215, FUBP1, CEP192, GRN, SLC30A6, SLC38A7, MAT2A, IKBKB, GABBR2, STK17A, DNMBP, PIK3CA, BCL11B, RABGAP1L, SRPK2, ASH2L, DDX31, ZNFX1, ANXA6, PFKFB3, HMCN1, FLNB, MBD2, HNRNPLL, MYH9, CDC37, EPG5, SEC24A, MT-CO1, KLF10, TTC39B, CCDC137, ATP6V0A2, TIPARP, ME2, RPSA, KDELR3, SPAG7, SIGIRR, AGL, RAB11FIP3, CNOT1, CFL1, CEP350, MGAT4B, SSH2, RPS3, ZBTB7B, MBNL1, SEC24C, PPRC1, FEM1C, LRCH4, ZC3H12D, PFKP, MACF1, RBM17, RXFP2, MAP1LC3A, ATP6V1B2, SCAF8, EIPR1, LIMD2, USP8, HERC6, ZC3HAV1, BAD, EML3, GATA3, MYO1G, GALK1, CD247, MGRN1, CLDN3, KRI1, TRMO, UBN2, GFPT1, SECISBP2L, WRAP73, RAB1A, ZNF507, SDSL, PPIB, FLOT2, KMT2C, CD4, TK1, FOXM1, TLE5, RIPOR2, UQCRC1, VPS13A, CCT7, PRKD2, SORL1, SETD3, ITGA6, EP400, APC, SLC30A5, SERF2, NEBL, TAX1BP1, MINK1, ANKRD40, KAT7, HERC2, G3BP2, IFI6, PAPOLG, GPATCH2, C2CD5, CHMP4B, SNRPB, ADAMTS10, CD74, TMEM147, PTPRE, SAMD1, INTS4, SF3B1, PLEKHA2, REPS1, SLC25A53, EIF4A1, RBMS1, B4GALT2, MPHOSPH8, ERBIN, HEATR1, JADE2, WDR12, SP3, FCRL3, LRRK2, SFPQ, ZNF830, RPS5, CRAMP1, IL27RA, LRBA, SYTL1, GRK6, ACTR2, CYBB, MOGS, AKAP8, TRANK1, PRKCG, STIM1, CASP8AP2, RPS2, ERCC1, CECR2, FRYL, ADD1, CMTR2, UBASH3A, VCL, MXD1, TUBA4A, KIDINS220, ESCO1, DGKA, CDC73, RBBP6, ERCC8, CAPN2, SLC40A1, SELL, THUMPD3, TNIK, ATP5PO, VAMP5, CCNG2, TRAFD1, ZNF644, TNPO1, MPG, NAIP, NCK2, THRA, CROCC, CD180, GTF3C3, HNRNPD, RC3H1, PSTPIP2, CD53, ATP5MC2, CSK, MSMO1, CXCR4, YWHAG, TRIP11, CUL9, HBEGF, CSF1R, SAT1, ADORA2B, CIC, WARS1, QSOX1, CERK, KLF3, CEBPZ, CMTR1, WDFY3, XKRX, MSL2, EIF3I, ETS1, ZYX, ZNF655, CD22, ITGAM, PASK, BTG1, PCF11, ABCE1, HM13, ODC1, SENP6, GNB1, PPM1B, MVP, GALNT7, REC8, POU2AF1, THAP2, TRAPPC4, CTSS, JOSD1, RPS26, SYTL2, TMEM176B, ACOT7, MSH6, C7, MAP4K2, ESYT2, XRN2, FLT3, VPS35, CFD, TUBGCP2, DPM1, SWAP70, AOAH, VIM, GABPB2, PDIA3, NOTCH3, CLEC3B, RPL18A, LY6E, PPP1R10, IRF8, POLR3A, HSP90AA1, PSMB4, SQSTM1, INSYN1, AP4E1, SLC37A3, ARHGEF1, RAPH1, TAPBP, SELENBP1, MFNG, RPS27A, RTN4, NIPA2, XPC, NLRP1, PKM, G3BP1, CTLA4, CIB1, RAP2A, CHMP7, ADSL, MEF2D, ARHGAP35, NLRC5, CTNNB1, DENND4A, PIH1D1, CD163, DCAF7, RNF167, HERC4, DCBLD2, ASAH1, WDR11, CLK1, YIPF1, NOC3L, STUB1, RASAL2, FAU, NFE2L3, ZBTB18, ARCN1, SLC35A5, SLC25A29, RAF1, EIF3M, FCHO1, PACS1, NHLRC3, GAPDH, PPA1, NCR3, TMEM33, ARHGDIB, YBX1, SSR4, TRAPPC9, AMOT, SRPK1, ACOD1, FBXL3, INF2, SLC52A1, FLII, UNC93B1, CDS2, CSF3R, MGA, XRN1, CLIC1, RPL18, TPM2, GPS2, SLC26A2, ZNF598, RIF1, BTF3L4, LYST, SLC38A2, RPL8, HCST, AGO4, UFD1, KCTD12, DMPK, RPL28, RETREG1, VPS13D, TFRC, EHBP1L1, TNS3, TAGLN2, ZNF148, PROM1, GAS2L1, RAP1B, TCIRG1, LYPLA2, ZFP36L1, RBM15B, RASGRP4, DENND3, SASH3, PABIR1, NFKBIA, SUSD1, ELOVL5, UBR5, PHF6, LLGL1, PIK3CD, EIF4G2, LATS1, SYTL3, ANO8, MRC1, CFP, SEL1L, NUAK2, TPRA1, ARPC3, MLLT6, BIRC6, RPS25, PROX1, TAF2, A2M, EIF2AK3, DHX36, KLHL11, SUSD3, TRAF3, ABR, SOX5, PPP4C, RPL11, ENSA, SOD1, FASTK, C5AR1, DBI, RFTN1, TSR1, CDH20, RANBP2, NBR1, FN1, FAM43A, GNAI2, CLEC4A, INTS7, DCP2, DDI2, MAP4K1, CLP1, DIP2B, DOK1, RPS17, ANAPC7, ABTB2, FIBP, KLHL24, NDST1, ZFC3H1, LPIN2, FOSB, RABGAP1, MBTD1, OPTN, MCUB, SLC30A1, TNFAIP3, SMC1A, HSP90B1, TAF10, HUWE1, AP5B1, NEDD9, IL6ST, SPSB3, RRM2B, PLCB2, VPS18, ARHGAP6, PNRC1, BCL2L13, STT3A, CTNNBL1, TLR7, SPI1, BBS10, NUCB2, UBA52, SMCHD1, NTHL1, ITPR1, CSDE1, TXNIP, RSBN1, KTN1, PLSCR1, SSR2, OSBPL8, PARP14, GEMIN5, CDK12, EPM2AIP1, SNX17, KIF5B, NCOA6, CAND1, ANKRD44, UTP20, NTAN1, MX1, DVL1, PIM2, TCF25, ZNF518A, NSF, KLHL8, NCOR1, SRRM2, DENND1C, LRP1, NR4A2, MAPKAPK2, SLC28A3, ROCK1, AP5Z1, NHSL2, TIMELESS, CLDND1, FOS, VIRMA, NFAM1, EZH1, HNRNPA2B1, FLNA, TXLNA, PRKD3, MFAP1, MT-ND1, ZFR, MAPRE2, DTX3, SERPINE2, PRKDC, EDEM3, G2E3, CSRNP1, METRNL, CYTH1, HNRNPM, RABIF, NLRP12, ASH1L, RTP4, PSMC1, EIF3A, DDX24, UBA7, TUBGCP6, FARP2, ZNF76, USP34, ARID4A, IFIT3, NIPBL, EPB41, KCMF1, PSMB9, ZNF692, CD84, RBM5, DDX6, PSME1, ASPSCR1, RPA1, BICRA, ZNF638, SEMA4D, SLC38A1, RAI1, CLPTM1L, DDX39B, ZNF296, PLAC8, RPS6KA5, ARGLU1, CTSZ, KLHL21, CD1D, ARAP1, CLK4, CCPG1, CD79A, RNF157, TTC17, FOXK1, CD81, GTF3C4, ARMC1, ABCA1, TCF20, UBE2L6, MAP3K2, LPCAT2, RSRP1, VPS26C, ARID5B, UMPS, CRNKL1, PRRC2C, RABEPK, UBR2, MARF1, PIN1, RASAL3, DPYSL2, MS4A7, CTSB, AFG3L2, GRAP2, SCAP, WASHC4, MTOR, FNBP1, THG1L, ADAR, AHNAK, MFSD6, SATB1, CCDC136, ARHGAP30, AKNA, JRKL, PSMB10, SUPT16H, GXYLT1, TRIB1, JAK3, LAT, METAP1, NUFIP2, MAPDA, KLF5, SAE1, CALCOCO2, MPP1, SP100, SYNCRIP, PLRG1, TBK1, BRD9, ATP8B2, TKT, SEC24D, ZBED6, RSAD2, DOCK8, GCK, HMGN3, GMFG, EIF3G, NUP205, DNAH7, SKAP1, ARAP3, SPTLC2, TMBIM6, CELF2, TIE1, ILKAP, TGFBI, CENPB, WDR36, RNPC3, TFAM, RRBP1, CIITA, RBM14, TUT7, RNASEH2A, ANKRD17, HSP90AB1, TNRC6B, VWF, CHD3, ALYREF, ID3, CENPC, PKN1, RPS10, LEMD2, GNPTG, DLGAP4, NCAPH, FYN, OTULIN, MAPK12, GSPT1, USP9X, AKAP9, IDH2, CUL4A, PRDX2, SPTLC1, TNK1, HERC5, RALGPS2, EIF3E, TIAL1, ARRB2, DLEC1, ETNK1, PWWP3A, TNKS2, CDC42EP3, DCAF1, NISCH, SMARCE1, KLF11, DDX3X, AQR, HSPA8, PSMF1, TSC2, CYC1, TRIM27, CNOT6, BAZ2A, RCL1, DUSP1, ATAD2B, NUP98, RPL29, APAF1, CASD1, FYB1, RABAC1, FMNL1, NLRC3, F2R, PARP12, RIC1, LCP2, CD68, CEP170, GGNBP2, KPNA6, ADA2, LUC7L3, TPRG1L, ITPRIPL2, DDB2, USF3, D2HGDH, AXIN1, ZNF512, NFE2, MDN1, TLR10, LIMD1, MT-ND3, IFI35, ALKBH7, ADGRE1, FTSJ3, RACK1, IRF7, MMS22L, CD6, PTPN2, FGD4, TRIP12, QSER1, IL12RB1, ZC3H7A, CCR6, SF1, SLC9D1, ARFRP1, GAREM1, NPC2, NHLRC2, ARPC5, ZBTB1, MCL1, PAX5, EMSY, HELZ, HIPK3, C1R, NFATC1, PHF1, PRR5L, AMFR, RPS19, PTPRJ, CREBRF, FSCN1, THYN1, CD69, LAMP1, DENND5B, NOM1, EHMT2, UHMK1, CYP51A1, AKR1A1, DDIT4, ZBTB33, KMT2D, TMC8, CLTC, PTPRCAP, ATP5F1B, HIF1AN, SDS, HNRNPDL, OAZ1, AGPAT3, GIT1, KCNMB3, PPP1R13B, CMIP, RPL22, ADAM19, PSMB8, CHST15, UBR1, FRY, RPL10, CAPZB, ZNF207, WHRN, IFNGR1, BLTP1, IFIT2, SOCS4, IFI44, RAB7A, MYO9B, IL4R, LDLRAP1, PLIN3, STEAP4, FGR, MT-CYB, MPRIP, HEATR5B, CNN2, RGS14, EIF5A, BOD1L1, CHIC1, ATP6V1G1, STAG3, NFE2L2, FLT3LG, YIPF4, FNDC3B, ARHGAP45, PLD4, ACADVL, FOSL2, CCNL1, CDKN2AIP, TIGIT, TMEM134, ACSF2, COPB1, SEC23IP, PSEN1, DMXL1, KBTBD8, SLC25A25, EVL, DDX5, GOLGA4, RING1, ERGIC3, HECTD1, BCL6, ANKRD12, SLC12A6, ELK4, CHPF2, MAF, CCDC106, MRTFA, CYFIP2, TSPO, IFRD2, ATP13A2, KDM1B, PRRC2A, LPAR6, LARGE2, FOXS1, RGS2, TXNDC11, DAXX, MT-ND4, CHI3L1, PDE4B, SND1, B3GALT2, TRABD, IPO9, TYROBP, MFHAS1, PTAFR, EWSR1, PRR5, EIF3H, SERINC1, FLOT1, TLR8, PARP10, EP300, WIPF1, SSBP4, UBXN1, DICER1, ITGB7, EEF2, ITGA5, UBA1, TRPT1, MBD4, GRIPAP1, POLQ, EMB, RWDD1, COPE, ITPR2, MS4A8, SLC25A20, SS18, ZNF318, SCAF4, TIPE2, ADAM10, BRD7, UBP1, LCK, MYL6, PUM2, MAP7D1, UBE2I, OTUB1, PSMB2, PML, ACKR3, FCN1, PINK1, SHKBP1, SIGLEC1, BICDL1, CISH, AFDN, TRIM11, SLC2A3, ANXA1, NELFA, RPS21, PLEKHO2, RAB21, FAR1, UTRN, RAVER2, PCED1A, RGL2, PRDX1, TCF7, PIK3R1, OTUD3, WDR13, RIPK3, MYO9A, UBE2C, FCGR3A, GATAD2A, STX7, SH3GLB2, RAE1, UBR3, MYSM1, DPP8, RDX, CNBP, SIPA1, ANXA2, TREML2, RWDD2B, THAP4, SP1, DGCR8, PIGM, AUP1, IFI44L, IRAK1, DEAF1, FBH1, RC3H2, DLG1, USP24, STRN4, GPCPD1, NRROS, DDHD2, ABCA13, TCOF1, VPS50, FBXO21, PLCL2, RP9, RPL36A-HNRNPH2, MBD5, LIPA, HNRNPA3, CSNK1G2, SHFL, GPR183, ACAP1, CASP8, WDFY4, SLFN11, BBX, AHCTF1, MYCBP2, THBS1, ARL4C, HMGN1, SENP5, NAP1L4, GNPNAT1, CD52, PPP6R1, MAPK3, ISG15, TXN, TDG, MYCL, INTS2, IKZF2, MATK, RNF2, UHRF2, FBXO7, ARRDC3, ADAMTSL4, BIN2, PSME2, COX6B1, ATAD2, PDLIM7, WIPI2, TRNT1, TAB2, CARD11, LRRC59, HDAC7, WDCP, ASXL1, FERMT3, TRPV2, ORAI1, PRR14, MRPL57, HIP1R, TOPORS, MLXIP, PRPF40A, SLC25A5, BCL3, CD83, ACTB, DUSP2, POLR2D, ITGB2, RPL32, DUSP5, PITPNM1, PLEK, COX4I1, MAX, MMAB, FAABTP, USP7, LLPH, F5, ACO2, KLF6, BTN2A2, TRPM2, SLC12A9, SMG1, CD3E, TPR, F13A1, TOR1AIP2, MPEG1, GPSM1, SLC37A2, PTBP1, BTBD8, DLG5, CD101, NUP153, AURKAIP1, RESF1, FKBP11, ITPKB, WAC, CEPT1, CARF, KDM5A, BPTF, DYRK2, ARHGDIA, DHX29, SLU7, LTB, P4HB, RMND5A, PPP1R37, VCAN, EGR1, ATG2B, GOLGB1, ATP2B1, INPPL1, MAFG, MMUT, CIRBP, BCL9L, RPS11, KIAA0040, MBD3, CDKN2D, DAZAP1, UBALD2, NXF1, HSH2D, P2RX4, CXCR6, RNF122, DEF6, MAST3, LRRC8A, ZAP70, DENND6B, PSMA6, GAK, AP2B1, SREBF2, NUP50, CIZ1, ZNF592, LNPEP, ZC3H13, S100A10, MAZ, BCAP31, POLR2E, LRG1, MCTP2, EIF3K, ATRX, LEF1, MAT2B, ATM, ZNF292, CARD9, NIN, BDP1, TSC1, U2AF2, ECE1, NDUFB10, GMIP, STAT2, TOB2, TUT4, NOP53, IWS1, SRI, DAG1, AZIN1, FCRL5, XAF1, RBM3, PCBP2, RAB29, TARS1, ATN1, TLR1, GGCX, DHX40, DDX18, MT-ND4L, PPP4R3B, FKBP4, CORO1A, NR4A1, CCDC88C, VPS4B, ZXDC, PPP4R1, TOX4, IGSF1, NAV1, SLC25A39, UBE3A, MAN2C1, CARD6, SUN2, COX8A, PARVG, ATP5F1A, PBXIP1, PDPR, VPS13B, PHF8, SAMHD1, H2AZ2, ADGRG5, SLC46A3, DCTN4, NFKBIZ, STAT5A, STK24, AP3M1, BANK1, OGFRL1, CD3G, DDX17, C5AR2, FOXN2, NME1-NME2, BAG6, PRKCSH, DNM1, EMP3, ACAD9, EXOC8, ZBTB11, PARP4, ANXA3, TSLIG3A, ARRDC1, ATXN2L, RIPK1, LAPTM5, SVIL, SYNPO, SNRNP70, STOM, TGFB1, COPS2, KDM6B, PBRM1, KPNA4, ANKRD11, ELOB, JUNB, COBLL1, SV2A, PLK3, PEX16, CYFIP1, NOTCH2, SLC9B2, ASCC2, BACH1, JAGN1, HIVEP2, DHX16, RASGRP2, RUNX2, HSPA5, FAM221B, IKZF1, SUPT5H, NUP214, S1PR4, RNF144A, NCOR2, ALDH6A1, GRINA, RTN3, LRP10, RGS3, PLCG1, S100A11, STAT1, CITED2, LIG1, CCDC66, DNM2, CYB5B, GET3, DDX54, CALR, TCAF1, GRK2, DCAF12, JMJD8, USP47, PSTPIP1, PIK3R5, MXRA8, RSF1, LRRC40, PSMA7, TXNRD2, PIEZO1, MED25, SREBF1, FBXO22, LENG8, BCL2L2-PABPN1, B2M, HNRNPR, HNRNPA0, MT-CO3, LYZ, DPY19L1, DHX58, PLSCR3, FCRL1, HCK, RPL23A, WNK1, PUS3, RHOB, RGS1, MT-ND2, MTREX, JAK1, SF3B2, ATP5PD, ICAM3, MVB12A, ISG20L2, RUNDC1, HPS5, ACSS1, RBPJ
